Paper: PMC8964368 (part 4 of 4)
Gene lists read by software from the paper's tables and supplementary files (Rummagene). Names were converted to human gene symbols, whatever the organism studied; row order is not kept.

Column: Data_Sheet_1.XLSX-Sheet_2-Unnamed_21
Caption: for cochlear transcriptomes across 27 samples from the above three types of SNHL models (**Supplementary Table 1**)  Click here for additional data file
Genes (835): METTL5, SNAI2, SIGIRR, PTGR2, FAM50A, PSIP1, BCKDK, C2CD5, CCDC69, MRPL28, DHRS4, H2AZ2, TMEM94, COIL, NQO2, TRERF1, MRPS2, ERLN, TSACC, MRGPRF, CBY1, S100A3, FABP7, PLXND1, THOC5, ALKBH2, PANX1, SMIM1, SUPV3L1, LUC7L3, NYNRIN, MLX, KCTD7, USF2, ATP6V0A4, IFT22, GPT, CHDH, U2SURP, SPCS1, CHCHD4, OCEL1, CSTF3, GFM2, ENOPH1, PBXIP1, ADRA2A, SLC25A39, GLRX2, HPF1, TMEM218, IDH2, DDO, LRRC14, CHST14, TPI1, MYCN, ZMAT1, DNASE2, COA6, SRP14, DOLPP1, NAGK, GMPR, MUC3A, RMND1, COMMD5, DZIP3, SPRYD4, PDLIM2, FUNDC2, VSTM4, GEMIN8, POLR3K, SLX1B, INPP5E, INTS10, GAS6, HPS4, RIIAD1, DAGLB, NAGLU, DUSP19, NEMP2, TAMM41, SNX17, GLT8D2, ST6GALNAC6, BSG, PPP1R14A, LRRCC1, CALM1, TSFM, COL27A1, SLC13A5, EEF1AKMT1, PDZD11, PRPSAP2, ZSCAN22, SHTN1, FN3K, PGAP2, HDAC2, DUS2, RBCK1, AGGF1, PPP3CB, MTIF3, TTC21B, THAP11, THUMPD2, CCDC166, ZC3HAV1L, MPND, POGLUT3, TMCO1, ZGPAT, CLEC3B, SPOUT1, USP40, HSD17B4, TUFM, CYB561D2, HES6, AIFM1, PNCK, USP11, PSTK, KCTD21, RAD51C, MYEF2, SBSPON, DGKZ, SEPTIN10, MRPL36, SLC25A10, ACAD9, PROSER3, ZRANB2, UROS, GTPBP3, ATP23, PCBD2, HYKK, SPTBN5, SLC25A1, HIBCH, CYB5A, DUSP23, XRCC5, TARS3, ABRAXAS1, DNAJC24, CLNS1A, KPTN, FAM185A, NARF, PPP1R3B, NELFB, POGLUT1, COG6, CDPF1, WRAP73, PPDPF, EIF2D, GBA2, ZFAND1, BBS12, FRA10AC1, CDC42EP2, STX16, FLT3LG, ZC3H8, QDPR, PHGDH, XKR8, PTS, ACYP1, STX4, SENP3, PTGFR, EGLN3, DRG1, TYW5, TIMCC, NCBP2, MMACHC, CAPN1, PRKRA, PCGF6, STIP1, RUFY1, CTR9, IDNK, NEIL1, GGA2, NDUFAF8, H1-2, ORMDL2, ORAI3, SERF1A, IPPK, PIGP, CNPY2, TVP23B, ETFA, TSC2, CRYL1, NUMA1, RCN1, PTCD2, FZD10, S1PR5, PSAT1, PABIR2, MCCC2, FOXD2, CETN2, ANKRD27, MRPL49, SLC52A2, DNAAF10, NXF1, TTC14, SLC7A4, RIPOR3, DHODH, COMT, RPGRIP1L, CCDC62, MTAP, ATG2B, RMDN3, CNNM2, H4C3, ST3GAL6, MAVS, ACADM, SLC29A3, KIZ, ZBTB40, TXN2, FOXD1, NUDT13, NSG2, CEP290, ZDHHC9, DRAXIN, TKFC, C1QL1, SUMF2, TMEM61, ZMYND8, SIGMAR1, CNST, PDE6D, ARHGEF6, MIMS2, RBM45, NUDT7, NCK1, DHX16, COX7A1, LEFTY1, MMUT, GAMT, RMI1, CDC37, CPXM2, TERT, OBI1, SOX8, BEX1, SENP8, POMK, CARS2, AMTN, MTIF2, RTN4IP1, RIF1, RPP38, PDS5B, TMEM9, COMTD1, NR3C1, FADD, BBS10, HIKESHI, PRMT9, INTS4, INTS8, CHTOP, TMEM126B, MTG2, IMPDH1, MUS81, SLC30A6, MBLAC1, IRX6, ZC3H15, TRIM45, CYB5R5, ZCCHC8, ACAD10, SLC25A11, TBC1D19, TPRA1, SFXN4, HLTF, JOSD2, LIG4, MINDY2, ESRRB, NIT2, DHRS13, CUL2, FASTKD2, AIP, GGCX, TMEM14A, JMJD7, H2AC6, TMEM116, COPS4, AKR1B10, SLC25A36, TEX2, ARSK, WDR86, TMEM39A, PSPH, HCN3, MRM3, UQCC2, ANXA4, TSEN2, HEATR3, ITGB3BP, CALHM2, PIGB, CABCOCO1, GCAT, KIT, DBP, PACC1, TSLIG3B, WDR73, CHTF8, CFD, PRXL2B, RGS9, NTHL1, KDM4C, NDUFAF3, ELP3, TBCK, NEK3, CCDC47, PLPP4, MTERF4, TOMM40L, MRPS5, NUP35, PWWP3A, SCLY, MSH2, COXFA4L2, XPO1, PTCD3, TRIP4, DDHD1, ISY1, GEMIN2, PSD2, TMEM39B, AHSA1, CCDC51, ISOC1, PPFIA4, SPICE1, ACOT8, CLN5, WDR5B, BCS1L, P4HA1, GPD1L, TAF6L, ERGIC3, PGBD1, ORC4, SRD5A1, TPST1, LEKR1, BCL2L12, KCTD11, ACP6, RAB19, HSPA4, ATPSCKMT, PDK1, CCDC90B, IFT52, CITED4, BMS1, TNFRSF18, OTOR, LBH, CTU1, SIAE, DPH7, CEP20, IPO8, EFEMP2, TRMT9B, STRC, NAA16, YIPF2, FCGRT, PPT1, SLC26A6, AMDHD2, PCYOX1L, FRAT1, CPT2, CEPT1, MRPL24, TSPAN6, OPHN1, CNOT8, RNF135, FAM162A, PYURF, DIMT1, ZNRD2, TMEM208, ENKD1, AMZ1, ZFAND6, CCDC43, SCRN3, DEPDC7, ARMCX6, TMEM35B, GTF2H3, CCDC191, ANPEP, TATDN3, ZMYM1, TMEM158, GIN1, HINT3, C2CD3, TMEM143, SSBP3, FAM3C, BCCIP, HADHA, SERPINB9, GATD1, TMEM147, MTR, DHCR7, MORN2, MED18, MCUR1, RAD52, AR, SH3GLB2, MTRF1, MKKS, TRA2A, IFT25, SLC35B2, TFF2, BABAM1, D2HGDH, VPS13A, ENTPD6, DGUOK, TRAPPC12, H4C9, MGME1, L3HYPDH, IFT80, LRPPRC, RNF8, IQCC, NME3, CCDC148, ASB2, ZFP41, MED19, ZSCAN30, STRADA, PRDX3, H2AC25, ECHDC1, B4GALT7, ZSWIM3, PRUNE1, HNMT, NADSYN1, SEMA3B, CNPY4, ADCK5, ABCA9, RPUSD3, TELO2, GSKIP, DMC1, RBM4, NTAQ1, CRTAP, SPP2, ANKRD10, MLH3, SGCE, RAD51D, IRF3, ARHGAP10, LRRC38, EBPL, UQCC3, STK16, GTF2H2, DUSP12, AGPAT1, FAM229B, RNF145, VARS2, DHCR24, HDAC10, COPZ2, PYCR2, ATG16L2, PIM2, ANGPTL6, IL18, ZKSCAN7, SFI1, KCTD14, FAM78A, WRAP53, PDF, CRYZ, BPHL, KLF5, FAHD1, OGFOD3, CPNE1, NUDT8, CYP2E1, USHBP1, THOP1, RANBP3L, GTF2H4, CAPN10, INVS, NELFCD, REXO2, MCAT, CAVIN2, NUDT16L1, COL9A3, FKBP4, ARID4A, AKIP1, TAF6, TPSB2, ZFP82, CEBPZ, ASH2L, MEIS1, PRSS53, DHX57, TRMT10B, CTHRC1, MAP2K2, CREBZF, SCAMP4, BLVRA, SLC4A1AP, ETFB, PPCDC, DTWD2, RAP2A, ERCC6L2, TIMM50, DDB2, XXYLT1, HACD1, ARL10, PIGZ, AQP4, PCP4L1, DHX29, TMEM101, IPO11, NGLY1, GYS1, ACAT1, LACTB2, TPP1, BOLA1, ANKMY2, NR1H3, LXN, TARBP1, SUGP2, TIMM22, ZFAT, PCTP, CYP11A1, MLST8, SORCS3, TRIT1, CLDN22, EXOC8, EML4, SLC67A2, SLC7A10, DNAAF2, COX20, RAB13, CCR10, MAGT1, THOC7, PLEKHJ1, INTS3, LRRC45, MRM2, WDR41, IGFALS, CRYZL1, ARFIP1, VPS13C, IFI27, SEC31B, WDR83, RBBP5, JMJD8, ALG6, FBH1, GASK1A, PRPS2, GTF2E1, LRPAP1, CROCC, ABITRAM, PDCD4, PIK3C2B, GSTM4, HSD17B8, REEP6, C8G, SLCO1C1, LAMTOR2, TMCO6, IL17D, SLC46A3, SCFD1, DECR1, ABHD16A, FLNB, COG4, TTC8, PFKL, PEX10, CDC16, TMEM220, CEP70, PAQR7, MMAB, HEMK1, CCND1, DUSP3, LIX1, RABEP2, METTL3, PRDX4, SGSH, RANGRF, B3GALT6, SHISA2, SCLT1, HINT2, TBCC, PARS2, TMEM81, HDHD3, LAGE3, RECQL5, ATAD3A, EXOG, NDUFAF7, PPIE, ELP6, DNAJC10, GANAB, ANTKMT, GORASP1, EXOC3L1, COQ6, MYL9, GLB1L, NTN3, CAMK1, RMDN1, FN3KRP, TUBGCP5, CYP20A1, GALK1, SORD, TSGA10, RTL10, ADAT1, TMEM107, OMA1, SLC25A35, MRPL14, FAM156A, SCRN2, PTHLH, ZCCHC17, CNTROB, ADI1, MRPS22, MAPDA, MRRF, METTL4, LMAN2L, PPIL3, TYW2, SPATS1, PSMG3, HS1BP3, ANKMY1, PGP, CRYBA4, GMCL1, TPR, SPHK2, KCNE3, DHRS7B, SFXN1, NOC3L, POMT1, BAIAP3, TMEM67, NME4, RAMP2, SMCO4, OVCA2, G3BP2, TXNDC12, POFUT1, NAXE, YIPF1, UFSP2, CCDC167, AMACR, PEX26, DPP7, PYCR3, TNFSF13, DNASE1L1, TCF24, SH3BP1, METTL16, PGPEP1, PRRC2A, ACAD11, GOLIM4, NEK1, PLEKHN1, ARMC1, RETSAT, PAK1IP1, IP6K3, NSUN4, TTC4, GLT8D1, EEF2KMT, CCDC8, MFSD8, TOP1MT, SON, CEP78, INPP5B, TTI1, TLE2, RAB26, SLC4A2, KLHL13, FUZ, ICE2, PLSCR4, ACP2, RAPSN, MAGIX, AP5Z1, ZBTB3, H1-4, ADGRV1, FAAP100, GNG11, TMEM175, TEX9, HSPA8, THAP2, UBA5, CEP162, ATG4C, POLR2B, IGF2, ENTPD8, TXNL4B, IKBIP, TMEM80, UBXN2B, EDNRA, SDC2, MRPL12, DROSHA, MAP3K4, AASDH, ECD, KHK, CCDC106, TRMT1L, GJC2, ARSI, CCDC163, CMTM5, HDDC3
